Paper: PMC8903709
Source: Rummagene, which extracts columns of genes from supplementary tables. Genes are given as human symbols even where the study used another organism, and not in the table's order.

Column: 11658_2022_306_MOESM1_ESM.xls-Sheet1-Unnamed_1
Caption: from the TCGA and GTEx datasets, we screened differentially expressed glycosyltransferases between ESCA tissues (**1**)  Additional file 1: Table S1. Screening of dysregulated glycosyltransferases in ESCA based on the TCGA and GTEx databases
Genes (197): A4GALT, A4GNT, ABO, ALG1, ALG10, ALG11, ALG12, ALG13, ALG14, ALG2, ALG3, ALG6, ALG8, ALG9, B3GALNT1, B3GALNT2, B3GALT1, B3GALT2, B3GALT4, B3GALT5, B3GALT6, B3GAT1, B3GAT2, B3GAT3, B3GLCT, B3GNT2, B3GNT3, B3GNT4, B3GNT5, B3GNT6, B3GNT7, B3GNT8, B3GNT9, B4GALNT1, B4GALNT2, B4GALNT3, B4GALNT4, B4GALT1, B4GALT2, B4GALT3, B4GALT4, B4GALT5, B4GALT6, B4GALT7, B4GAT1, C1GALT1, C1GALT1C1, CERCAM, CHPF, CHPF2, CHSY1, CHSY3, COLGALT1, COLGALT2, CSGALNACT1, CSGALNACT2, DPM1, DPY19L1, DPY19L2, DPY19L3, EOGT, EXT1, EXT2, EXTL1, EXTL2, EXTL3, FUT1, FUT2, FUT3, FUT4, FUT5, FUT6, FUT7, FUT8, FUT9, GALNT1, GALNT10, GALNT11, GALNT12, GALNT13, GALNT14, GALNT15, GALNT16, GALNT17, GALNT18, GALNT2, GALNT3, GALNT4, GALNT5, GALNT6, GALNT7, GALNT9, GBGT1, GCNT1, GCNT2, GCNT3, GCNT4, GCNT7, GLT1D1, GLT6D1, GLT8D1, GLT8D2, GXYLT1, GXYLT2, GYG1, GYG2, GYS1, GYS2, HAS1, HAS2, HAS3, LARGE1, LARGE2, LFNG, MFNG, MGAT1, MGAT2, MGAT3, MGAT4A, MGAT4B, MGAT4C, MGAT4D, MGAT5, MGAT5B, OGT, PIGA, PIGB, PIGM, PIGV, PIGZ, POFUT1, POFUT2, POFUT3, POFUT4, POGLUT1, POGLUT2, POGLUT3, POMGNT1, POMGNT2, POMT1, POMT2, PYGB, PYGL, PYGM, QTGAL, QTMAN, RFNG, RTF2, ST3GAL1, ST3GAL2, ST3GAL3, ST3GAL4, ST3GAL5, ST3GAL6, ST6GAL1, ST6GAL2, ST6GALNAC1, ST6GALNAC2, ST6GALNAC3, ST6GALNAC4, ST6GALNAC5, ST6GALNAC6, ST8SIA1, ST8SIA2, ST8SIA3, ST8SIA4, ST8SIA5, ST8SIA6, STT3A, STT3B, UGCG, UGGT1, UGGT2, UGT1A1, UGT1A10, UGT1A3, UGT1A4, UGT1A5, UGT1A6, UGT1A7, UGT1A8, UGT1A9, UGT2A1, UGT2A3, UGT2B10, UGT2B11, UGT2B15, UGT2B17, UGT2B28, UGT2B4, UGT2B7, UGT3A1, UGT3A2, UGT8, XXYLT1, XYLT1, XYLT2
